Paper: PMC11898580 (part 1 of 2)
Source: Rummagene, which extracts columns of genes from supplementary tables. Genes are given as human symbols even where the study used another organism, and not in the table's order.

Column: EJI-55-e202451543-s001.xlsx-PBMC_Ec70vsMedia-Unnamed_0; EJI-55-e202451543-s001.xlsx-PBMC_Ec70vsMedia-gene_name
Genes (1696): A2M, ABCA1, ABCB5, ABCC1, ABCC3, ABCC5, ABCG1, ABHD13, ABHD17C, ABI1, ABTB2, ACAP3, ACE, ACO1, ACOD1, ACOT7, ACP2, ACP3, ACP5, ACSL1, ACSL4, ACVR1, ACVR1B, ACVR2A, ADA, ADA2, ADAM10, ADAM15, ADAM19, ADAMDEC1, ADAMTS1, ADAMTS14, ADAMTS2, ADAMTS7, ADAMTSL4, ADAP2, ADCY7, ADD2, ADGRA2, ADGRD1, ADGRE1, ADGRE2, ADGRE3, ADGRG1, ADGRG3, ADI1, ADIPOR1, ADM, ADORA2A, ADORA2B, ADORA3, AGK, AGPAT4, AGTRAP, AHNAK, AHRR, AIF1, AIFM3, AK4, AK5, ALDH16A1, ALDH1A1, ALDH1A2, ALDH3A2, ALDOA, ALG1, ALPK1, ALPL, ALS2CL, AMDHD1, AMPD3, ANAPC13, ANK3, ANKLE2, ANKRD1, ANKRD9, ANO5, ANTXR1, ANXA5, AOC1, AP1B1, AP5B1, APBA1, APBB1IP, APCDD1, APOC1, APOE, APP, AQP9, ARAP1, AREG, ARHGAP18, ARHGAP22, ARHGAP6, ARHGEF7, ARID3A, ARID5A, ARID5B, ARK2C, ARL13B, ARL8B, ARNT2, ARPIN, ARSG, ARVCF, ASAP1, ASAP2, ASB13, ASCC1, ASGR1, ASGR2, ASRGL1, ATOSA, ATP11C, ATP13A3, ATP2C1, ATP6AP2, ATP6V0A1, ATP6V0D2, ATP6V1D, ATP6V1H, ATP8B4, ATRN, AUTS2, AVPI1, AXL, AZIN1, AZU1, B3GALNT2, B4GALNT1, B4GALT1, B4GALT5, BAALC, BACE1, BACH1, BAG4, BAIAP2, BANP, BASP1, BATF, BAZ2B, BCAT1, BCL3, BCL6, BCOR, BEAN1, BEST1, BFSP1, BIN2, BIRC2, BIRC3, BLM, BLTP2, BLVRB, BMP1, BMP10, BMP8A, BPGM, BPI, BTG3, C10orf105, C11orf24, C11orf96, C19orf47, C1D, C1QTNF1, C1orf122, C1orf162, C1orf54, C2CD2L, C2CD4A, C2CD4B, C2CD5, C3, C5, C5AR1, C5AR2, C5orf15, CA12, CA2, CA5B, CA6, CA8, CABP4, CACNA2D2, CALCRL, CALD1, CALHM2, CALM2, CAMK1, CAMKK2, CAMP, CAMSAP2, CANT1, CAPG, CAPN2, CARD9, CASP5, CASS4, CASZ1, CAT, CATSPER1, CAVIN4, CBLN3, CCDC112, CCDC117, CCDC149, CCDC184, CCL1, CCL18, CCL19, CCL2, CCL20, CCL23, CCL3, CCL3L1, CCL4, CCL4L2, CCL7, CCM2L, CCNY, CCR2, CCRL2, CCSER2, CD101, CD109, CD151, CD160, CD163L1, CD180, CD19, CD1B, CD1C, CD1D, CD1E, CD300E, CD300LB, CD302, CD33, CD36, CD4, CD44, CD52, CD59, CD7, CD70, CD74, CD82, CD86, CD9, CD93, CDC42EP4, CDC42EP5, CDC42SE2, CDH1, CDH23, CDIP1, CDK17, CDK2, CDKN2B, CDYL2, CEACAM3, CEACAM6, CEACAM8, CEBPA, CEBPB, CEMIP, CENPX, CEP135, CEP162, CEP85, CES1, CFAP99, CFD, CFLAR, CGN, CHEK1, CHI3L1, CHI3L2, CHIC2, CHST13, CHST15, CHST2, CHST7, CIAO2A, CIC, CIITA, CIROZ, CKAP4, CKB, CLASP1, CLDN12, CLDND1, CLEC10A, CLEC12A, CLEC1A, CLEC4A, CLEC4C, CLEC4E, CLEC4F, CLEC7A, CLIC3, CLIC5, CLIP1, CLIP4, CLN6, CLSPN, CMIP, CMTM8, CNIH4, CNNM4, CNRIP1, COA1, COA7, COL1A2, COL26A1, COL27A1, COL8A2, COLEC12, COLGALT1, COMMD10, COMMD9, COMT, COQ10B, CORIN, CORO1B, CORO7, COTL1, COXFA4L3, CPD, CPED1, CPVL, CRACD, CREB5, CREM, CRHBP, CRIM1, CRISP3, CRLF2, CRTAP, CRYBB1, CRYBG3, CSF3, CSF3R, CSGALNACT2, CSRNP1, CSRNP2, CST3, CST6, CSTA, CSTB, CSTF2T, CTDSPL, CTLA4, CTNNBIP1, CTSL, CTSW, CTTNBP2, CUEDC1, CUTA, CXCL1, CXCL13, CXCL16, CXCL2, CXCL3, CXCL5, CXCL6, CXCL8, CXCR1, CXCR2, CXCR5, CXCR6, CYB561A3, CYB5R2, CYBRD1, CYFIP1, CYGB, CYP27B1, CYP2S1, CYP3A5, CYP4F11, CYP4F3, CYP7B1, CYRIA, CYSLTR1, CYSTM1, CYTIP, DAB2, DAGLB, DAP, DCAF12, DCXR, DDI2, DDIT4, DDR1, DDX59, DEFA3, DEFA4, DELE1, DENND3, DENND5A, DEPDC7, DEPP1, DGKD, DGKK, DHRS9, DKK3, DLEU7, DLL1, DLL4, DMD, DMXL2, DNAAF1, DNAH17, DNAJB6, DNAJC14, DNAJC5B, DNER, DNM2, DNMT1, DOC2A, DOCK10, DOCK4, DOCK5, DOK2, DOK3, DOP1B, DPYSL2, DRAM2, DRC2, DRC4, DSC1, DTL, DTNBP1, DTX2, DTX4, DUOX2, DUOXA2, DUS2, DUSP1, DUSP10, DUSP23, DUSP4, DUSP7, DYRK3, DZIP1L, E2F1, EAF1, EBF1, EBI3, EEA1, EEF2K, EHD1, EHD2, EHF, ELK1, ELK3, ELL, ELL2, ELOVL7, EMILIN1, EML3, EMP3, ENAH, ENDOV, ENO3, ENPP1, ENTPD6, EPB41L3, EPDR1, EPHB2, EPHB3, EPHX1, EPS8, ERBB2, EREG, ERGIC1, ERI2, ERLIN2, ERO1A, ESPNL, ESYT1, ETFBKMT, ETHE1, ETS2, ETV3, ETV3L, EVC, EXOC3, EZH2, F13A1, F2RL2, FAAH, FAAH2, FABP3, FABP4, FABP5, FAM107B, FAM110B, FAM124A, FAM13A, FAM177A1, FAM184A, FAM20C, FAM234A, FAM78A, FAR1, FBH1, FBLIM1, FBN2, FBP1, FBRS, FCAR, FCER1G, FCGR2A, FCGR2C, FCGR3A, FCGR3B, FCGRT, FCN1, FCRL4, FCRL6, FERMT2, FES, FFAR2, FFAR3, FFAR4, FGD4, FGF2, FGFBP2, FGL2, FHIP2A, FIGNL1, FILIP1L, FJX1, FKBP4, FLOT1, FMNL3, FN1, FNBP1, FNBP1L, FNDC3B, FNIP2, FOLR2, FOSL2, FOXN3, FOXRED2, FPR1, FPR2, FPR3, FRMD4A, FSCN1, FSD1, FSD1L, FTH1, FUCA1, FUCA2, FUOM, FURIN, FXR2, FZD1, FZD2, G0S2, G3BP1, GAA, GAB2, GABARAPL1, GADD45A, GADD45B, GAL3ST2, GALK1, GALNT2, GALNT6, GAPT, GAS2L3, GASK1B, GATA2, GBE1, GBP7, GCGR, GCH1, GCKR, GCLC, GCNT1, GFRA2, GGH, GGTA1, GINM1, GJA3, GJB2, GK, GLA, GLB1L, GLCE, GLDC, GLIPR1, GLIS3, GNA15, GNAQ, GNG11, GNS, GOLGA2, GOLIM4, GPANK1, GPAT3, GPAT4, GPBAR1, GPBP1, GPC4, GPD1L, GPD2, GPNMB, GPR132, GPR137, GPR137B, GPR141, GPR171, GPR34, GPR82, GPR84, GPX1, GPX3, GRAMD1A, GRAMD1B, GRAMD1C, GRAMD4, GREM2, GRIN2D, GRK3, GSDME, GSN, GTF2A1, GTF3C2, GUSB, GXYLT1, GZMB, GZMH, HACL2, HAS1, HCK, HCST, HDGFL2, HDGFL3, HEATR3, HECW2, HERPUD1, HES1, HEXB, HEY1, HFE, HGF, HIF1A, HIVEP1, HK2, HLA-DMA, HLA-DMB, HLA-DPA1, HLA-DPB1, HLA-DQB1, HLA-DQB2, HLA-DRA, HLA-DRB1, HLA-DRB5, HLX, HMMR, HMSD, HOMER2, HOPX, HPD, HPN, HPSE, HRH1, HS3ST1, HS3ST2, HS3ST3B1, HS6ST1, HSD17B4, HSDL1, HSPBAP1, HYLS1, ICAM4, ICOS, IDH1, IDO1, IER3, IER5, IER5L, IFFO1, IFNAR1, IFNG, IFT22, IFT38, IFT54, IGFLR1, IGFN1, IGLON5, IKZF4, IL10, IL12B, IL12RB2, IL13, IL13RA1, IL15, IL15RA, IL17A, IL17F, IL17RB, IL17RC, IL19, IL1A, IL1B, IL1R2, IL22, IL24, IL26, IL2RA, IL33R, IL36G, IL36R, IL36RN, IL3RA, IL4R, IL6, IMPA1, INAFM2, INF2, INSIG2, INSRR, IQSEC2, IRAK2, IRAK3, IRGQ, ISM1, ITGA1, ITGA11, ITGA4, ITGA5, ITGAD, ITGAM, ITGB2, ITGB3, ITGB5, ITGB8, ITPK1, ITPRIP, JADE3, JAK3, JAKMIP2, JMJD6, JOSD1, JPT1, JUN, JUNB, KAT6A, KBTBD4, KCNA5, KCNAB2, KCNC3, KCNE3, KCNE5, KCNJ2, KCNJ5, KCNK17, KCNK6, KCNQ1, KCNQ4, KCTD21, KCTD9, KDM5B, KIF18A, KIF3B, KIFAP3, KIFBP, KIFC3, KITLG, KLF11, KLF2, KLF4, KLHL12, KLHL2, KLHL3, KLHL6, KLRG1, KRAS, KREMEN1, KSR1, KTN1, KYNU, L1CAM, LACTB2, LAD1, LAMA3, LAMB2, LAMB3, LAMC1, LAMP3, LDHD, LDLRAP1, LEMD3, LGALS1, LGALS2, LGMN, LGR6, LIG4, LILRA1, LILRA2, LILRA5, LILRB1, LILRB2, LILRB4, LILRB5, LIMCH1, LIMK2, LIN54, LINS1, LIPA, LMO2, LMTK1, LOXL3, LPAR3, LPAR6, LPCAT2, LPL, LPXN, LRCH3, LRMDA, LRP10, LRP12, LRP3, LRRC25, LRRC38, LRRC8C, LRRK1, LRRN3, LSP1, LSS, LST1, LTF, LUZP1, LY86, LYN, LYNX1, LYSMD1, LYZ, M1AP, MACC1, MAFG, MAGED2, MAMLD1, MAN2B1, MANEAL, MAP1LC3A, MAP2K1, MAP2K3, MAP3K3, MAP3K4, MAP3K5, MAP3K8, MAPK11, MAPRE3, MARCHF3, MARCO, MARK3, MARVELD1, MAS1, MAT2A, MBOAT7, MCCC1, MCEMP1, MCL1, MCM2, MCM6, MCUR1, MDFIC, MDM2, ME1, MEF2A, MEFV, MEI1, MET, METRNL, MFSD1, MFSD11, MGST1, MGST2, MICALL1, MIDN, MIER3, MINDY1, MKNK1, MLEC, MMP1, MMP10, MMP14, MMP19, MMP2, MMP7, MN1, MNDA, MORC2, MPEG1, MPP1, MPZL1, MPZL2, MRC1, MRC2, MRO, MRPL44, MS4A3, MS4A6A, MS4A7, MSANTD3, MSC, MSL3, MSR1, MT1A, MT1B, MT1E, MT1F, MT1G, MT1H, MT1M, MT1X, MT2A, MTF1, MTIF2, MUCL1, MXD1, MXRA8, MYBL2, MYCL, MYH11, MYO10, MYO1B, MYO1G, MYO5C, MYO7A, MYO7B, MYOM2, N4BP1, NAA30, NAAA, NAB1, NAB2, NABP1, NAGA, NAGLU, NAGPA, NAIP, NAMPT, NANP, NAPRT, NAV1, NAV3, NCDN, NCF4, NCKIPSD, NCR3, NCS1, NDE1, NDP, NDRG1, NDST1, NDUFV3, NECTIN1, NECTIN4, NEDD4L, NEFH, NEFL, NEK6, NEU1, NEU4, NEURL3, NEXMIF, NF1, NFAM1, NFATC3, NFE2L1, NFE2L2, NFKB2, NFKBIA, NFKBIZ, NFXL1, NHLRC1, NHSL1, NINJ1, NIPAL1, NIPAL2, NKD1, NKD2, NKX3-1, NLRP3, NMUR1, NOL3, NOP9, NOSIP, NOTCH3, NPFFR1, NPTN, NR1H3, NR3C1, NRCAM, NRG1, NRGN, NRIP3, NRROS, NRXN2, NTSR1, NUDT16, NUMB, NUP98, NXPH4, NXT2, OAF, OCIAD2, OLFM1, OLFM4, OLFML3, OLIG1, OLIG2, OPHN1, OR4D1, ORMDL3, OSBPL1A, OSBPL3, OSCAR, OSER1, OSGEP, OSGIN2, OSM, OSTM1, OTULIN, OTULINL, OXA1L, OXNAD1, P2RX1, P2RX2, P2RY2, P4HA2, PACSIN1, PAK1, PALD1, PANX1, PANX2, PAPLN, PAPSS2, PAQR4, PAQR8, PARD6G, PARL, PARM1, PARVB, PARVG, PBX3, PC, PCBP3, PCCA, PCDH1, PCGF5, PDCD4, PDE4A, PDE4B, PDE4D, PDE4DIP, PDGFB, PDGFC, PDK4, PDLIM2, PDLIM7, PDPN, PDZD2, PDZD4, PECAM1, PEDS1, PELI1, PELO, PFKFB3, PGAP3, PGD, PGM2, PGS1, PHETA1, PHOSPHO2, PHTF2, PI3, PIAS4, PIEZO1, PIGX, PIK3AP1, PILRA, PIM2, PIM3, PITPNA, PKIB, PLA2G15, PLAC8, PLAGL2, PLAT, PLAUR, PLB1, PLBD1, PLCB2, PLCXD2, PLD1, PLD2, PLD3, PLEKHA2, PLEKHG1, PLEKHG2, PLEKHG3, PLEKHM3, PLIN2, PLK3, PLOD1, PLOD3, PLP2, PLXDC1, PLXDC2, PMEPA1, PMFBP1, PMVK, PNKD, PNMA1, PNPLA1, PNPLA8, PNPO, PNRC1, PODN, POLE2, POU3F1, PPARGC1B, PPIF, PPIP5K2, PPM1M, PPP1R15A, PPP1R15B, PPP1R16B, PPP1R18, PPP1R3B, PPP1R9B, PPP4R2, PPT1, PRADC1, PRCP, PRELID3A, PRG4, PRKCB, PROC, PRR11, PRR16, PRR7, PRSS23, PRSS36, PRUNE2, PSAP, PSD3, PSMA6, PTGDR, PTGDS, PTGER4, PTGES, PTGFRN, PTGIR, PTGR1, PTGS1, PTGS2, PTK2, PTPN1, PTPN12, PTPN18, PTPN2, PTPRJ, PTPRK, PTPRO, PTX3, PXN, PYCARD, QSOX1, R3HDM4, RAB11FIP1, RAB13, RAB21, RAB27A, RAB34, RAB3GAP1, RAB3IL1, RAB42, RAB7B, RADIL, RAI14, RAI2, RALA, RAP1GAP2, RAP2A, RAP2B, RAP2C, RAPGEF6, RAPH1, RASAL1, RASGRP4, RASSF1, RASSF8, RBM23, RBM7, RBMS2, RBP7, RCBTB2, RDX, REEP4, REEP5, RELA, RELB, RELT, REPS2, REST, RETN, RFFL, RFLNB, RFTN1, RFX2, RGL3, RGS1, RGS10, RGS12, RGS16, RHBDF2, RHOBTB1, RHOQ, RHOU, RHOV, RIF1, RILPL2, RIMS3, RIPOR3, RNASE1, RNASE6, RNF11, RNF13, RNF135, RNF144B, RNF149, RNF167, RNF19A, RNF19B, RNF217, ROBO1, ROGDI, ROM1, RP2, RPE, RPGR, RPGRIP1L, RPP25, RPS6KA2, RPS6KA4, RRAD, RREB1, RTL5, RTN1, RUBCNL, RUSC2, RYBP, S100A12, S100A4, S100A8, S100A9, S100Z, S1PR3, SAMD4B, SAMD8, SAMHD1, SAMSN1, SAMTOR, SAPCD2, SARDH, SAT1, SBNO2, SCAMP2, SCARA5, SCARF1, SCG5, SCIMP, SCML1, SCN1B, SCN4B, SCNN1A, SCPEP1, SCUBE2, SDC2, SDHA, SDK1, SDS, SEC62, SEMA3C, SEMA4A, SEMA4B, SEMA7A, SENP1, SEPTIN10, SERPINA1, SERPINB1, SERPINB2, SERPINB7, SERPINB9, SERPINE1, SERPINF1, SERPINF2, SESN2, SETD7, SGK1, SGPP2, SGTB, SH2B3, SH2D2A, SH3BGRL2, SH3BGRL3, SH3BP4, SH3BP5, SH3PXD2B, SH3RF1, SHB, SHISA3, SHISAL1, SHKBP1, SHLD2, SHROOM3, SIAH3, SIGLEC10, SIGLEC11, SIGLEC14, SIGLEC15, SIGLEC16, SIGLEC5, SIL1, SIRAL2, SIRPB1, SKIL, SLA2, SLAMF1, SLAMF7, SLAMF9, SLC11A1, SLC11A2, SLC14A1, SLC16A10, SLC16A5, SLC17A9, SLC1A2, SLC1A3, SLC1A5, SLC1A7, SLC22A15, SLC22A4, SLC23A2, SLC24A3, SLC25A37, SLC25A40, SLC25A53, SLC26A9, SLC27A1, SLC27A2, SLC29A1, SLC29A3, SLC2A3, SLC2A6, SLC2A8, SLC2A9, SLC30A1, SLC36A1, SLC37A2, SLC38A12, SLC38A6, SLC39A8, SLC3A2, SLC41A2, SLC43A2, SLC43A3, SLC45A4, SLC46A1, SLC46A3, SLC47A1, SLC48A1, SLC4A10, SLC4A8, SLC7A11, SLC7A5, SLC7A7, SLC7A8, SLC8A1, SLC9A8, SLC9D1, SLCO2B1, SLCO4A1, SLCO5A1, SLFN11, SMAD6, SMARCAL1, SMARCD3, SMIM3, SMOX, SMPD2, SMPD3, SMPDL3A, SMURF1, SNAI1, SNRNP27, SNTA1, SNX16, SNX24, SNX25, SNX33, SNX5, SNX9, SOCS3, SOCS6, SOD2, SORBS3, SOX4, SOX5, SPA17, SPACA6, SPATC1, SPHK1, SPINDOC, SPINK1, SPINT1, SPRY1, SPRY2, SPSB1, SPTSSA, SRC, SRD5A1, SRD5A3, SRGAP1, SRSF2, SS18, SSH1, SSTR2, ST3GAL1, ST3GAL2, ST3GAL6, ST7L, ST8SIA1, STAB1, STAC3, STAG2, STAM2, STARD13, STARD5, STAT3, STAT5A, STAU1, STEAP1B, STEAP3, STEAP4, STK17A, STK24, STK32C, STK35, STK38L, STON2, STOX2, STRIP2, STRN3, STX1A, STXBP1, SULF2, SUMF1, SUOX, SUSD6, SYK, SYNE3, SYNGR3, SYNM, SYNPO2, SYT17, TAB1, TAB2, TAF4B, TAF8, TAFA1, TANK, TBC1D10B, TBC1D13, TBC1D15, TBC1D16, TBC1D2, TBC1D30, TBC1D9, TBC1D9B, TBCD, TBK1, TBL1XR1, TBX3, TBXAS1, TCAF2, TCEAL9, TCF7L1, TCF7L2, TCIRG1, TCN2, TDP2, TEAD3, TECPR2, TENT5C, TEX2, TEX264, TFE3, TFPI2, TGFA, TGFBI, TGFBR1, TGFBRAP1, TGIF1, TGM2, TGM5, THAP2, THEMIS2, TIMP2, TIPE2, TK2, TKTL1, TLE3, TLN2, TLR10, TLR2, TLR5, TLR7, TLR8, TM4SF1, TM6SF1, TM7SF3, TM9SF4, TMBIM1, TMC8, TMCC3, TMEM115, TMEM116, TMEM132A, TMEM135, TMEM140, TMEM144, TMEM14C, TMEM150A, TMEM150C, TMEM175, TMEM192, TMEM234, TMEM236, TMEM38B, TMEM39B, TMEM50A, TMEM52B, TMEM53, TMEM68, TMEM86A, TMIGD3, TMOD3, TMPRSS6, TMT1A, TMX4, TNFAIP1, TNFAIP3, TNFAIP6, TNFRSF11A, TNFRSF1B, TNFRSF8, TNFRSF9, TNFSF12, TNFSF13, TNFSF15, TNFSF4, TNIK, TNIP1, TNIP2, TNIP3, TNNT1, TNR, TNS3, TOM1, TOR2A, TOX2, TP53BP1, TP53BP2, TP53I3, TP53INP2, TPK1, TPM2, TPP1, TPP2, TPST1, TPST2, TRAF1, TRAF3IP2, TRAF4, TRDMT1, TREM1, TREM2, TREML1, TRIB1, TRIM36, TRIP10, TRIP12, TSPAN13, TSPAN14, TSPAN17, TSPAN3, TSPO, TST, TTC13, TTC16, TTYH3, TWF1, TXN, TXNIP, TYMS, TYROBP, UACA, UBA1, UBA6, UBALD2, UBAP1, UBE2B, UBE2D3, UBE2Z, UBXN11, UBXN2A, UBXN4, UCP2, UGCG, UNC13B, UNC45B, UPB1, UPP1, UQCC5, USP11, USP12, USP35, USP42, VAC14, VAMP8, VAV1, VCAM1, VCL, VCPIP1, VDR, VEGFA, VENTX, VMO1, VMP1, VPS45, VRK2, VSIG10, VSIG4, VWF, WDR37, WDR47, WDR70, WDR81, WLS, WNK2, WNT1, WNT10B, WNT5A, WTAP, XCR1, XYLB, YPEL5, YWHAH, ZBED1, ZBED2, ZBED3, ZBED8, ZBTB17, ZC3H12A, ZC3H12C, ZDHHC19, ZDHHC7, ZFPM2, ZFYVE16, ZHX2, ZMYND15, ZNF101, ZNF117, ZNF185, ZNF267, ZNF281, ZNF282, ZNF503, ZNF555, ZNF644, ZNG1F, ZNRF1, ZNRF2, ZSWIM4, ZYX

Column: EJI-55-e202451543-s001.xlsx-PBMC_Ec70vsMedia-gene_id
Genes (1692): A2M, ABCA1, ABCB5, ABCC1, ABCC3, ABCC5, ABCG1, ABHD13, ABHD17C, ABI1, ABTB2, ACAP3, ACE, ACO1, ACOD1, ACOT7, ACP2, ACP3, ACP5, ACSL1, ACSL4, ACVR1, ACVR1B, ACVR2A, ADA, ADA2, ADAM10, ADAM15, ADAM19, ADAMDEC1, ADAMTS1, ADAMTS14, ADAMTS2, ADAMTS7, ADAMTSL4, ADAP2, ADCY7, ADD2, ADGRA2, ADGRD1, ADGRE1, ADGRE2, ADGRE3, ADGRG1, ADGRG3, ADI1, ADIPOR1, ADM, ADORA2A, ADORA2B, ADORA3, AGK, AGPAT4, AGTRAP, AHNAK, AIF1, AIFM3, AK4, AK5, ALDH16A1, ALDH1A1, ALDH1A2, ALDH3A2, ALDOA, ALG1, ALPK1, ALPL, ALS2CL, AMDHD1, AMPD3, ANAPC13, ANK3, ANKLE2, ANKRD1, ANKRD9, ANO5, ANTXR1, ANXA5, AOC1, AP1B1, AP5B1, APBA1, APBB1IP, APCDD1, APOC1, APOE, APP, AQP9, ARAP1, AREG, ARHGAP18, ARHGAP22, ARHGAP6, ARHGEF7, ARID3A, ARID5A, ARID5B, ARK2C, ARL13B, ARL8B, ARNT2, ARPIN, ARSG, ARVCF, ASAP1, ASAP2, ASB13, ASCC1, ASGR1, ASGR2, ASRGL1, ATOSA, ATP11C, ATP13A3, ATP2C1, ATP6AP2, ATP6V0A1, ATP6V0D2, ATP6V1D, ATP6V1H, ATP8B4, ATRN, AUTS2, AVPI1, AXL, AZIN1, AZU1, B3GALNT2, B4GALNT1, B4GALT1, B4GALT5, BAALC, BACE1, BACH1, BAG4, BAIAP2, BANP, BASP1, BATF, BAZ2B, BCAT1, BCL3, BCL6, BCOR, BEAN1, BEST1, BFSP1, BIN2, BIRC2, BIRC3, BLM, BLTP2, BLVRB, BMP1, BMP10, BMP8A, BPGM, BPI, BTG3, C10orf105, C11orf24, C11orf96, C19orf47, C1D, C1QTNF1, C1orf122, C1orf162, C1orf54, C2CD2L, C2CD4A, C2CD4B, C2CD5, C3, C5, C5AR1, C5AR2, C5orf15, CA12, CA2, CA5B, CA6, CA8, CABP4, CACNA2D2, CALCRL, CALD1, CALHM2, CALM2, CAMK1, CAMKK2, CAMP, CAMSAP2, CANT1, CAPG, CAPN2, CARD9, CASP5, CASS4, CASZ1, CAT, CATSPER1, CAVIN4, CBLN3, CCDC112, CCDC117, CCDC149, CCDC184, CCL1, CCL18, CCL19, CCL2, CCL20, CCL23, CCL3, CCL3L3, CCL4, CCL4L2, CCL7, CCM2L, CCNY, CCR2, CCRL2, CCSER2, CD101, CD109, CD151, CD160, CD163L1, CD180, CD19, CD1B, CD1C, CD1D, CD1E, CD300E, CD300LB, CD302, CD33, CD36, CD4, CD44, CD52, CD59, CD7, CD70, CD74, CD82, CD86, CD9, CD93, CDC42EP4, CDC42EP5, CDC42SE2, CDH1, CDH23, CDIP1, CDK17, CDK2, CDKN2B, CDYL2, CEACAM3, CEACAM6, CEACAM8, CEBPA, CEBPB, CEMIP, CENPX, CEP135, CEP162, CEP85, CES1, CFAP99, CFD, CFLAR, CGN, CHEK1, CHI3L1, CHI3L2, CHIC2, CHST13, CHST15, CHST2, CHST7, CIAO2A, CIC, CIITA, CIROZ, CKAP4, CKB, CLASP1, CLDN12, CLDND1, CLEC10A, CLEC12A, CLEC1A, CLEC4A, CLEC4C, CLEC4E, CLEC4F, CLEC7A, CLIC3, CLIC5, CLIP1, CLIP4, CLN6, CLSPN, CMIP, CMTM8, CNIH4, CNNM4, CNRIP1, COA1, COA7, COL1A2, COL26A1, COL27A1, COL8A2, COLEC12, COLGALT1, COMMD10, COMMD9, COMT, COQ10B, CORIN, CORO1B, CORO7, COTL1, COXFA4L3, CPD, CPED1, CPVL, CRACD, CREB5, CREM, CRHBP, CRIM1, CRISP3, CRLF2, CRTAP, CRYBB1, CRYBG3, CSF3, CSF3R, CSGALNACT2, CSRNP1, CSRNP2, CST3, CST6, CSTA, CSTB, CSTF2T, CTDSPL, CTLA4, CTNNBIP1, CTSL, CTSW, CTTNBP2, CUEDC1, CUTA, CXCL1, CXCL13, CXCL16, CXCL2, CXCL3, CXCL5, CXCL6, CXCL8, CXCR1, CXCR2, CXCR5, CXCR6, CYB561A3, CYB5R2, CYBRD1, CYFIP1, CYGB, CYP27B1, CYP2S1, CYP3A5, CYP4F11, CYP4F3, CYP7B1, CYRIA, CYSLTR1, CYSTM1, CYTIP, DAB2, DAGLB, DAP, DCAF12, DCXR, DDI2, DDIT4, DDR1, DDX59, DEFA3, DEFA4, DELE1, DENND3, DENND5A, DEPDC7, DEPP1, DGKD, DGKK, DHRS9, DKK3, DLEU7, DLL1, DLL4, DMD, DMXL2, DNAAF1, DNAH17, DNAJB6, DNAJC14, DNAJC5B, DNER, DNM2, DNMT1, DOC2A, DOCK10, DOCK4, DOCK5, DOK2, DOK3, DOP1B, DPYSL2, DRAM2, DRC2, DRC4, DSC1, DTL, DTNBP1, DTX2, DTX4, DUOX2, DUOXA2, DUS2, DUSP1, DUSP10, DUSP23, DUSP4, DUSP7, DYRK3, DZIP1L, E2F1, EAF1, EBF1, EBI3, EEA1, EEF2K, EHD1, EHD2, EHF, ELK1, ELK3, ELL, ELL2, ELOVL7, EMILIN1, EML3, EMP3, ENAH, ENDOV, ENO3, ENPP1, ENTPD6, EPB41L3, EPDR1, EPHB2, EPHB3, EPHX1, EPS8, ERBB2, EREG, ERGIC1, ERI2, ERLIN2, ERO1A, ESPNL, ESYT1, ETFBKMT, ETHE1, ETS2, ETV3, ETV3L, EVC, EXOC3, EZH2, F13A1, F2RL2, FAAH, FAAH2, FABP3, FABP4, FABP5, FAM107B, FAM110B, FAM124A, FAM13A, FAM177A1, FAM184A, FAM20C, FAM234A, FAM78A, FAR1, FBH1, FBLIM1, FBN2, FBP1, FBRS, FCAR, FCER1G, FCGR2A, FCGR3A, FCGR3B, FCGRT, FCN1, FCRL4, FCRL6, FERMT2, FES, FFAR2, FFAR3, FFAR4, FGD4, FGF2, FGFBP2, FGL2, FHIP2A, FIGNL1, FILIP1L, FJX1, FKBP4, FLOT1, FMNL3, FN1, FNBP1, FNBP1L, FNDC3B, FNIP2, FOLR2, FOSL2, FOXN3, FOXRED2, FPR1, FPR2, FPR3, FRMD4A, FSCN1, FSD1, FSD1L, FTH1, FUCA1, FUCA2, FUOM, FURIN, FXR2, FZD1, FZD2, G0S2, G3BP1, GAA, GAB2, GABARAPL1, GADD45A, GADD45B, GAL3ST2, GALK1, GALNT2, GALNT6, GAPT, GAS2L3, GASK1B, GATA2, GBE1, GBP7, GCGR, GCH1, GCKR, GCLC, GCNT1, GFRA2, GGH, GGTA1, GINM1, GJA3, GJB2, GK, GLA, GLB1L, GLCE, GLDC, GLIPR1, GLIS3, GNA15, GNAQ, GNG11, GNS, GOLGA2, GOLIM4, GPANK1, GPAT3, GPAT4, GPBAR1, GPBP1, GPC4, GPD1L, GPD2, GPNMB, GPR132, GPR137, GPR137B, GPR141, GPR171, GPR34, GPR82, GPR84, GPX1, GPX3, GRAMD1A, GRAMD1B, GRAMD1C, GRAMD4, GREM2, GRIN2D, GRK3, GSDME, GSN, GTF2A1, GTF3C2, GUSB, GXYLT1, GZMB, GZMH, H2BC4, HACL2, HAS1, HCK, HCST, HDGFL2, HDGFL3, HEATR3, HECW2, HERPUD1, HES1, HEXB, HEY1, HFE, HGF, HIF1A, HIVEP1, HK2, HLA-DMA, HLA-DMB, HLA-DPA1, HLA-DPB1, HLA-DQB1, HLA-DQB2, HLA-DRA, HLA-DRB1, HLA-DRB5, HLX, HMMR, HMSD, HOMER2, HOPX, HPD, HPN, HPSE, HRH1, HS3ST1, HS3ST2, HS3ST3B1, HS6ST1, HSD17B4, HSDL1, HSPBAP1, HYLS1, ICAM4, ICOS, IDH1, IDO1, IER3, IER5, IER5L, IFFO1, IFNAR1, IFNG, IFT22, IFT38, IFT54, IGFLR1, IGFN1, IGLON5, IKZF4, IL10, IL12B, IL12RB2, IL13, IL13RA1, IL15, IL15RA, IL17A, IL17F, IL17RB, IL17RC, IL19, IL1A, IL1B, IL1R2, IL22, IL24, IL26, IL2RA, IL33R, IL36G, IL36R, IL36RN, IL3RA, IL4R, IL6, IMPA1, INAFM2, INF2, INSIG2, INSRR, IQSEC2, IRAK2, IRAK3, IRGQ, ISM1, ITGA1, ITGA11, ITGA4, ITGA5, ITGAD, ITGAM, ITGB2, ITGB3, ITGB5, ITGB8, ITPK1, ITPRIP, JADE3, JAK3, JAKMIP2, JMJD6, JOSD1, JPT1, JUN, JUNB, KAT6A, KBTBD4, KCNA5, KCNAB2, KCNC3, KCNE3, KCNE5, KCNJ2, KCNJ5, KCNK17, KCNK6, KCNQ1, KCNQ4, KCTD21, KCTD9, KDM5B, KIF18A, KIF3B, KIFAP3, KIFBP, KIFC3, KITLG, KLF11, KLF2, KLF4, KLHL12, KLHL2, KLHL3, KLHL6, KLRG1, KRAS, KREMEN1, KSR1, KTN1, KYNU, L1CAM, LACTB2, LAD1, LAMA3, LAMB2, LAMB3, LAMC1, LAMP3, LDHD, LDLRAP1, LEMD3, LGALS1, LGALS2, LGMN, LGR6, LIG4, LILRA1, LILRA2, LILRA5, LILRB1, LILRB2, LILRB4, LILRB5, LIMCH1, LIMK2, LIN54, LINS1, LIPA, LMO2, LMTK1, LOXL3, LPAR3, LPAR6, LPCAT2, LPL, LPXN, LRCH3, LRMDA, LRP10, LRP12, LRP3, LRRC25, LRRC38, LRRC8C, LRRK1, LRRN3, LSP1, LSS, LST1, LTF, LUZP1, LY86, LYN, LYNX1, LYSMD1, LYZ, M1AP, MACC1, MAFG, MAGED2, MAMLD1, MAN2B1, MANEAL, MAP1LC3A, MAP2K1, MAP2K3, MAP3K3, MAP3K4, MAP3K5, MAP3K8, MAPK11, MAPRE3, MARCHF3, MARCO, MARK3, MARVELD1, MAS1, MAT2A, MBOAT7, MCCC1, MCEMP1, MCL1, MCM2, MCM6, MCUR1, MDFIC, MDM2, ME1, MEF2A, MEFV, MEI1, MET, METRNL, MFSD1, MFSD11, MGST1, MGST2, MICALL1, MIDN, MIER3, MINDY1, MKNK1, MLEC, MMP1, MMP10, MMP14, MMP19, MMP2, MMP7, MN1, MNDA, MORC2, MPEG1, MPP1, MPZL1, MPZL2, MRC1, MRC2, MRO, MRPL44, MS4A3, MS4A6A, MS4A7, MSANTD3, MSC, MSL3, MSR1, MT1A, MT1B, MT1E, MT1F, MT1G, MT1H, MT1M, MT1X, MT2A, MTF1, MTIF2, MUCL1, MXD1, MXRA8, MYBL2, MYCL, MYH11, MYO10, MYO1B, MYO1G, MYO5C, MYO7A, MYO7B, MYOM2, N4BP1, NAA30, NAAA, NAB1, NAB2, NABP1, NAGA, NAGLU, NAGPA, NAIP, NAMPT, NANP, NAPRT, NAV1, NAV3, NCDN, NCF4, NCKIPSD, NCR3, NCS1, NDE1, NDP, NDRG1, NDST1, NDUFV3, NECTIN1, NECTIN4, NEDD4L, NEFH, NEFL, NEK6, NEU1, NEU4, NEURL3, NEXMIF, NF1, NFAM1, NFATC3, NFE2L1, NFE2L2, NFKB2, NFKBIA, NFKBIZ, NFXL1, NHLRC1, NHSL1, NINJ1, NIPAL1, NIPAL2, NKD1, NKD2, NKX3-1, NLRP3, NMUR1, NOL3, NOP9, NOSIP, NOTCH3, NPFFR1, NPTN, NR1H3, NR3C1, NRCAM, NRG1, NRGN, NRIP3, NRROS, NRXN2, NTSR1, NUDT16, NUMB, NUP98, NXPH4, NXT2, OAF, OCIAD2, OLFM1, OLFM4, OLFML3, OLIG1, OLIG2, OPHN1, OR4D1, ORMDL3, OSBPL1A, OSBPL3, OSCAR, OSER1, OSGEP, OSGIN2, OSM, OSTM1, OTULIN, OTULINL, OXA1L, OXNAD1, P2RX1, P2RX2, P2RY2, P4HA2, PACSIN1, PAK1, PALD1, PANX1, PANX2, PAPLN, PAPSS2, PAQR4, PAQR8, PARD6G, PARL, PARM1, PARVB, PARVG, PBX3, PC, PCBP3, PCCA, PCDH1, PCGF5, PDCD4, PDE4A, PDE4B, PDE4D, PDE4DIP, PDGFB, PDGFC, PDK4, PDLIM2, PDLIM7, PDPN, PDZD2, PDZD4, PECAM1, PEDS1, PELI1, PELO, PFKFB3, PGAP3, PGD, PGM2, PGS1, PHETA1, PHOSPHO2, PHTF2, PI3, PIAS4, PIEZO1, PIGX, PIK3AP1, PILRA, PIM2, PIM3, PITPNA, PKIB, PLA2G15, PLAC8, PLAGL2, PLAT, PLAUR, PLB1, PLBD1, PLCB2, PLCXD2, PLD1, PLD2, PLD3, PLEKHA2, PLEKHG1, PLEKHG2, PLEKHG3, PLEKHM3, PLIN2, PLK3, PLOD1, PLOD3, PLP2, PLXDC1, PLXDC2, PMEPA1, PMFBP1, PMVK, PNKD, PNMA1, PNPLA1, PNPLA8, PNPO, PNRC1, PODN, POLE2, POU3F1, PPARGC1B, PPIF, PPIP5K2, PPM1M, PPP1R15A, PPP1R15B, PPP1R16B, PPP1R18, PPP1R3B, PPP1R9B, PPP4R2, PPT1, PRADC1, PRCP, PRELID3A, PRG4, PRKCB, PROC, PRR11, PRR16, PRR7, PRSS23, PRSS36, PRUNE2, PSAP, PSD3, PSMA6, PTGDR, PTGDS, PTGER4, PTGES, PTGFRN, PTGIR, PTGR1, PTGS1, PTGS2, PTK2, PTPN1, PTPN12, PTPN18, PTPN2, PTPRJ, PTPRK, PTPRO, PTX3, PXN, PYCARD, QSOX1, R3HDM4, RAB11FIP1, RAB13, RAB21, RAB27A, RAB34, RAB3GAP1, RAB3IL1, RAB42, RAB7B, RADIL, RAI14, RAI2, RALA, RAP1GAP2, RAP2A, RAP2B, RAP2C, RAPGEF6, RAPH1, RASAL1, RASGRP4, RASSF1, RASSF8, RBM23, RBM7, RBMS2, RBP7, RCBTB2, RDX, REEP4, REEP5, RELA, RELB, RELT, REPS2, REST, RETN, RFFL, RFLNB, RFTN1, RFX2, RGL3, RGS1, RGS10, RGS12, RGS16, RHBDF2, RHOBTB1, RHOQ, RHOU, RHOV, RIF1, RILPL2, RIMS3, RIPOR3, RNASE1, RNASE6, RNF11, RNF13, RNF135, RNF144B, RNF149, RNF167, RNF19A, RNF19B, RNF217, ROBO1, ROGDI, ROM1, RP2, RPE, RPGR, RPGRIP1L, RPP25, RPS6KA2, RPS6KA4, RRAD, RREB1, RTL5, RTN1, RUBCNL, RUSC2, RYBP, S100A12, S100A4, S100A8, S100A9, S100Z, S1PR3, SAMD4B, SAMD8, SAMHD1, SAMSN1, SAMTOR, SAPCD2, SARDH, SAT1, SBNO2, SCAMP2, SCARA5, SCARF1, SCG5, SCIMP, SCML1, SCN1B, SCN4B, SCNN1A, SCPEP1, SCUBE2, SDC2, SDHA, SDK1, SDS, SEC62, SEMA3C, SEMA4A, SEMA4B, SEMA7A, SENP1, SEPTIN10, SERPINA1, SERPINB1, SERPINB2, SERPINB7, SERPINB9, SERPINE1, SERPINF1, SERPINF2, SESN2, SETD7, SGK1, SGPP2, SGTB, SH2B3, SH2D2A, SH3BGRL2, SH3BGRL3, SH3BP4, SH3BP5, SH3PXD2B, SH3RF1, SHB, SHISA3, SHISAL1, SHKBP1, SHLD2, SHROOM3, SIAH3, SIGLEC10, SIGLEC11, SIGLEC14, SIGLEC15, SIGLEC16, SIL1, SIRAL2, SIRPB1, SKIL, SLA2, SLAMF1, SLAMF7, SLAMF9, SLC11A1, SLC11A2, SLC14A1, SLC16A10, SLC16A5, SLC17A9, SLC1A2, SLC1A3, SLC1A5, SLC1A7, SLC22A15, SLC22A4, SLC23A2, SLC24A3, SLC25A37, SLC25A40, SLC25A53, SLC26A9, SLC27A1, SLC27A2, SLC29A1, SLC29A3, SLC2A3, SLC2A6, SLC2A8, SLC2A9, SLC30A1, SLC36A1, SLC37A2, SLC38A12, SLC38A6, SLC39A8, SLC3A2, SLC41A2, SLC43A2, SLC43A3, SLC45A4, SLC46A1, SLC46A3, SLC47A1, SLC48A1, SLC4A10, SLC4A8, SLC7A11, SLC7A5, SLC7A7, SLC7A8, SLC8A1, SLC9A8, SLC9D1, SLCO2B1, SLCO4A1, SLCO5A1, SLFN11, SMAD6, SMARCAL1, SMARCD3, SMIM3, SMOX, SMPD2, SMPD3, SMPDL3A, SMURF1, SNAI1, SNRNP27, SNTA1, SNX16, SNX24, SNX25, SNX33, SNX5, SNX9, SOCS3, SOCS6, SORBS3, SOX4, SOX5, SPA17, SPACA6, SPATC1, SPHK1, SPINDOC, SPINK1, SPINT1, SPRY1, SPRY2, SPSB1, SPTSSA, SRC, SRD5A1, SRD5A3, SRGAP1, SRSF2, SS18, SSH1, SSTR2, ST3GAL1, ST3GAL2, ST3GAL6, ST7L, ST8SIA1, STAB1, STAC3, STAG2, STAM2, STARD13, STARD5, STAT3, STAT5A, STAU1, STEAP1B, STEAP3, STEAP4, STK17A, STK24, STK32C, STK35, STK38L, STON2, STOX2, STRIP2, STRN3, STX1A, STXBP1, SULF2, SUMF1, SUOX, SUSD6, SYK, SYNE3, SYNGR3, SYNM, SYNPO2, SYT17, TAB1, TAB2, TAF4B, TAF8, TAFA1, TANK, TBC1D10B, TBC1D13, TBC1D15, TBC1D16, TBC1D2, TBC1D30, TBC1D9, TBC1D9B, TBCD, TBK1, TBL1XR1, TBX3, TBXAS1, TCAF2, TCEAL9, TCF7L1, TCF7L2, TCIRG1, TCN2, TDP2, TEAD3, TECPR2, TENT5C, TEX2, TEX264, TFE3, TFPI2, TGFA, TGFBI, TGFBR1, TGFBRAP1, TGIF1, TGM2, TGM5, THAP2, THEMIS2, TIMP2, TIPE2, TK2, TKTL1, TLE3, TLN2, TLR10, TLR2, TLR5, TLR7, TLR8, TM4SF1, TM6SF1, TM7SF3, TM9SF4, TMBIM1, TMC8, TMCC3, TMEM115, TMEM116, TMEM132A, TMEM135, TMEM140, TMEM144, TMEM14C, TMEM150A, TMEM150C, TMEM175, TMEM192, TMEM234, TMEM236, TMEM38B, TMEM39B, TMEM50A, TMEM52B, TMEM53, TMEM68, TMEM86A, TMIGD3, TMOD3, TMPRSS6, TMT1A, TMX4, TNFAIP1, TNFAIP3, TNFAIP6, TNFRSF11A, TNFRSF1B, TNFRSF8, TNFRSF9, TNFSF12, TNFSF13, TNFSF15, TNFSF4, TNIK, TNIP1, TNIP2, TNIP3, TNNT1, TNR, TNS3, TOM1, TOR2A, TOX2, TP53BP1, TP53BP2, TP53I3, TP53INP2, TPK1, TPM2, TPP1, TPP2, TPST1, TPST2, TRAF1, TRAF3IP2, TRAF4, TRDMT1, TREM1, TREM2, TREML1, TRIB1, TRIM36, TRIP10, TRIP12, TSPAN13, TSPAN14, TSPAN17, TSPAN3, TSPO, TST, TTC13, TTC16, TTYH3, TWF1, TXN, TXNIP, TYMS, TYROBP, UACA, UBA1, UBA6, UBALD2, UBAP1, UBE2B, UBE2D3, UBE2Z, UBXN11, UBXN2A, UBXN4, UCP2, UGCG, UNC13B, UNC45B, UPB1, UPP1, UQCC5, USP11, USP12, USP35, USP42, VAC14, VAMP8, VAV1, VCAM1, VCL, VCPIP1, VDR, VEGFA, VENTX, VMO1, VMP1, VPS45, VRK2, VSIG10, VSIG4, VWF, WDR37, WDR47, WDR70, WDR81, WLS, WNK2, WNT1, WNT10B, WNT5A, WTAP, XCR1, XYLB, YPEL5, YWHAH, ZBED1, ZBED2, ZBED3, ZBED8, ZBTB17, ZC3H12A, ZC3H12C, ZDHHC19, ZDHHC7, ZFPM2, ZFYVE16, ZHX2, ZMYND15, ZNF101, ZNF185, ZNF267, ZNF281, ZNF282, ZNF503, ZNF555, ZNF644, ZNG1F, ZNRF1, ZNRF2, ZSWIM4, ZYX
